Paper: PMC4335176
Gene lists read by software from the paper's tables and supplementary files (Rummagene). Names were converted to human gene symbols, whatever the organism studied; row order is not kept.

Column: fnbeh-09-00025.pdf-1-Unnamed_0
Genes (5): ADARB1, GRIK1, GRIK2, GRIK3, GRIK4
